Source: Rummagene, which extracts columns of genes from supplementary tables. Genes are given as human symbols even where the study used another organism, and not in the table's order.

Genes (25): ACTC1 CAMK2A CAMK2G CLASP1 CLASP2 CLIP4 DCLK1 EEF2 GLUD1 GYS1 HNRNPM JAKMIP1 PLEC RACK1 RPL14 RPL5 RPL7A RPS17 RPS3 RPS8 RPSA RUFY3 TUBA4A YWHAG YWHAH
Column: v1.xml-Table_1-Unnamed_1

Paper: PMC4829343
